Paper: PMC7655509
Source: Rummagene, which extracts columns of genes from supplementary tables. Genes are given as human symbols even where the study used another organism, and not in the table's order.

Column: main.nxml--Gene
Genes (7): GAPDH, IL6, PTGS2, NLRP3, TNF, IL13, IL5
